Paper: PMC12721125 (part 98 of 164)
Source: Rummagene, which extracts columns of genes from supplementary tables. Genes are given as human symbols even where the study used another organism, and not in the table's order.

Column: peerj-13-20467-s006.xlsx-c5_go_v2023_2_Hs_symbols-Unnamed_338
Genes (515): SLC10A1, SLAMF1, TSPO, KCNS3, GABRB3, HSPA2, DRD3, EIF4H, MYBPH, TRAF5, DNPH1, MEIS1, KCNA7, HOXA9, DBF4B, MPP7, EFNB1, PNLIP, CNOT7, INPPL1, IL17A, FOXA1, FOSB, GK2, DAB2IP, NEURL2, SP1, SLC1A1, CRKL, FASLG, SLC37A4, RPS7, MST1, DGKG, HEXA, USP33, MEIOB, HSD3B7, HSD17B8, SPX, CEP295NL, NEK2, RAMP3, FOXL2, CYP26B1, DUSP19, KCNH5, TYK2, DMRTA2, FZD6, MT1M, FOXF1, PIH1D2, IL27, SLC39A2, LILRA5, TCEAL7, NSD1, TGFB3, TBK1, CORO7, MYCBP2, MCF2, HAAO, TUT7, NLE1, ZNF365, SPACA9, FXR1, COLQ, VASN, LRRC55, KIF18A, IL11, DCLK1, STAG2, TENM1, LGI4, RIOX2, PLXNA1, TNNI3K, PDCD6IP, FUT4, SLC30A6, SFXN5, LMO4, GEN1, NOC2L, LRP8, GBA1, CUL3, SYF2, RAB1A, PTPN23, PPP3CA, DEFB114, H2BC12, HTRA2, FMNL1, TNIK, XPC, SEC63, SLC46A2, TRIM67, FGFBP1, NAA16, GH1, CA10, CSNK1A1, NUDT1, RYR2, UBE3B, RNF41, KATNAL1, ZFYVE16, P2RY1, SSTR4, TRIM46, SPRED1, HPCA, OR5M1, KNL1, NHERF2, NLRP1, NACA2, HSPA8, ICAM5, PARK7, QRFPR, RB1, FERMT1, CNIH1, PTGS2, NIM1K, PLEK, EI24, TSC1, JADE1, GPC1, FES, SYT11, RYR1, POLB, PLA2G5, PKIB, SPRED3, COX4I1, PTX3, SYN1, KAT5, FZD1, DHRS3, OSM, SENP2, GART, IL2RA, STXBP1, SLC30A5, SMO, DLG3, OXTR, COX7B2, PTH, DENND1A, CYB5B, CXCL16, PIF1, L1CAM, PLEK2, LHCGR, IL1B, IFNA1, POLR3F, FBP1, DNAJB11, GPSM2, RUNX3, ITSN2, MARCHF11, HOXC6, PROS1, GPR4, EML1, DBH, PDCL3, ROCK2, PFN2, PLK1, SYT7, RSPO3, IL17D, M6PR, VPS54, FXYD7, DVL2, PSME3, PLXNC1, RAP1B, WDTC1, EMC7, UNC93B1, PTEN, NPPB, TGFBR2, RUFY3, IFNG, DNAI2, MOSPD3, VDAC3, HLA-DRB1, GRWD1, FLCN, RPS6KA4, PTGER3, NEU2, CLN3, GRIA1, PMS2, MED12, PKHD1, SOX1, OCA2, CDK4, TM7SF3, IGFBP5, KIF20A, PRTN3, RSPH9, CXCL10, IRX4, MRPL58, SPC25, FGF7, PPARA, PDGFA, ST6GALNAC6, KIF1A, EMILIN1, HTR2A, WNT4, SMPDL3A, RACGAP1, LARGE1, KRT15, PSMD10, LILRA2, KCNQ4, DEPDC5, MBD2, SOX2, SCN2A, ZAR1, GSTM2, PPFIA1, POLDIP2, CTSD, CLIC6, GSN, PHEX, MRTO4, MAP3K5, INS, SLC36A3, PLEC, VPS11, SERPINA12, PTPRN2, SNUPN, VAPB, LAMTOR5, IRAK1, HUS1B, SUSD4, GFAP, UIMC1, VEGFD, OR52N1, TRIL, CHRM1, CKMT1A, COG7, FYN, FMR1, FLT4, SFN, SNX21, SFRP2, SAP30BP, IRF2BPL, LLPH, GATA6, FUT8, GID8, TMEM67, RAC1, SPHK1, OR10G6, IL17F, HHEX, GRAMD1C, TWF1, EIF5A2, DNMT3A, PNKD, P2RX5, SRC, SHROOM1, GNAT3, DAZ1, DAGLB, MC1R, P2RX4, EMILIN2, ITPKB, EGR4, SCP2, EPHA2, HSD17B12, TP53BP1, TTBK1, NKD1, PPP2R3C, PALLD, COX10, PLEKHA2, SFRP1, SEPTIN12, SRPX, HAS2, KAT2B, HTR6, INPP5D, GPI, DAP, IFITM2, LGALS3, NSMCE3, ELANE, DUSP3, TNMD, CRB2, MDK, GC, KLF15, VRK3, SELPLG, HGF, RHOG, SPINK1, SLIT2, EIF4A3, KRT6C, UFL1, RRAGD, LRRC17, GSTA4, CTSS, NUBPL, NPRL2, NLRP12, MTNR1B, NR3C1, RASGRF2, PLXNB1, ENO2, MAK, ZNF703, FGF5, ELF4, RAB7A, LRP4, PRKDC, CFAP69, NRDC, MAPK8IP3, FCN1, FTO, VPS28, TUBB1, GRP, OR10G2, PAFAH1B1, CTNNB1, PSME4, TH, PRELID1, GNG2, TPM3, OR4F29, KDM1B, RABEP1, NDUFC1, GNGT1, GNA12, TBX21, RO60, GARIN1B, KLK3, NUDT10, TNFAIP1, NDUFB4, CIAPIN1, INSL6, NTN1, FBXO31, WASHC1, G6PD, CNTN6, ZMPSTE24, OGDH, RHOC, VIP, KRT20, NDUFA10, MAP3K11, PFKM, RASA4, RPP30, PFN1, SCARB1, ROBO2, PKD1, VIL1, ERN1, PANX3, ITGA1, CHERP, RPL8, PAG1, SRF, WLS, RRS1, NEUROD1, HLA-DQB1, ZNFX1, PDE4B, TBCEL, PDPK1, PTGES, SNX6, FEZF2, MT1X, GALNTL5, CORO1C, CRLF1, HPF1, SMG6, PTDSS1, KCNK6, LTBP1, MTM1, IFIT3, SRRT, KCNRG, DYRK1A, MST1R, CRP, DLG4, RGS14, ZFP91, FOXI1, NAPRT, SLAMF8, FANCE, PALS1, EHMT2, SAP30, RARG, CROT, ITGA5, TRPV1, MAP1S, HCFC1, HDGFL2, PPIA, NFIA, TACR3, SLC1A7, ECHS1, MOSPD2, MYH9, PTAFR, OR56A4, ERVH48-1, SIGLEC1, ITGB1, OR5D13, PPM1F, MIX23, RPL23A, PIK3R6, JAK2, SPSB4, GTF2H2, STK38, GCNT2, LRRC3B, TIFAB, FCN2, SPRTN, ISL1, CYP46A1, PCDH8, KHDRBS1, HUWE1, FOXC2, TDRD1, HSP90AA1, MRC1, FGF22, ROR1, SF3B5, UBASH3A, DTNBP1, CYB5A

Column: peerj-13-20467-s006.xlsx-c5_go_v2023_2_Hs_symbols-Unnamed_339
Genes (509): SYT17, FOXI2, RASA3, PARP1, RREB1, CREB3L1, IFNA10, MAVS, DCUN1D3, MTAP, KIF11, SPRED2, KIF18A, PHIP, POLR3G, ROM1, NEU3, GAS6, PPP3CB, ZNF692, SIRPA, IFITM3, UBE2N, PDPN, PDE4D, LIAS, IL18, IFT122, SLC30A1, PLK2, SPCS1, NPRL3, EML2, ITPKC, MT1X, IFRD2, DMD, SYN2, CLN8, GHRH, IGF1R, CIB1, RPS6KA5, ZNRF3, COG8, PTGS2, PLA2G5, HLA-DQB2, USP13, PPIB, SF3B6, DCAF13, CTNNBIP1, SDS, HTR2C, KHDC1, HOXC8, SRSF6, SMPDL3B, MPRIP, HHIP, TPM4, MVB12A, ST14, FYN, GNGT2, SS18L1, PMS2, COX11, OGT, ZNF488, GFUS, NUDT11, FREY1, GAS2, RPTOR, FXR2, ZNRF4, SLC36A4, CUL4A, EMC8, PTHLH, JMJD6, MSTN, GRIN1, THY1, SPDL1, CUL3, SHROOM2, GNG3, DOCK10, PSMA1, GLMN, SOX1, ELL3, MYH14, FMNL2, NAA20, CHMP2B, PDE4DIP, MAP2K2, TCF3, MLXIP, STK3, KATNB1, GNA13, DRC4, FGF8, NME6, MT2A, DUSP22, MICAL3, ROCK1, RRAS, LARGE2, FGF23, HSPG2, NUB1, TWF2, PKD1L1, KCNT1, LAMA2, CNTNAP1, IFITM1, RIPK3, DES, ECI1, CYRIB, PARVA, INSRR, PRKACA, UPF1, SLAMF6, NEURL3, RAC2, FBXO43, PCGF2, WNT1, EIF1AX, HTT, HR, COMMD1, PYCARD, LAGE3, RADIL, DCTN1, P2RY4, CNIH2, MAPK11, LGMN, OGDHL, SFRP1, HIF1A, SCGB3A1, LRP6, NHERF1, MDM2, STXBP1, FZD7, ITGA8, SPAG1, GSDMD, TNF, SEC14L1, SYK, RHEB, DPEP1, IL12A, ZNF16, IPO5, TCIRG1, SHB, FGFR2, CHRM3, PTPN1, ERH, GABRA1, HDAC5, GTF2H2C, PTPN11, NLRP10, CNPY3, CTSH, MSN, FBXL17, PARK7, HACD1, GBX2, IL6, OR10G7, HMOX1, FOXA1, CSNK1D, PLXNA2, MEOX2, IRGM, DGKZ, OR4F3, VPS33A, RUNX1, PLA2G1B, RASGRP1, KCNS1, RPL11, COX7C, GPC3, GPRASP3, TIRAP, TRIOBP, SLC38A1, FANCF, GABRD, EIF5A, LPAR6, HOXB8, FGF1, MT3, NSD2, SSH1, EIF4ENIF1, TNFAIP3, SPOP, CDK5, ELMOD2, DTX3L, ZAR1L, GSTP1, PTPN9, LIN28A, NF1, CXCL11, TRAF2, KCNK7, SPHK2, ITGAV, ENO3, SLC39A3, ST8SIA1, NDUFA7, FUZ, NTN3, FOXA2, EGF, MYH6, SLC31A2, NKD2, PPARD, PROP1, PASK, LILRA5, MARCHF2, GAPVD1, RHOH, DNAJA3, PVALEF, HTD2, S1PR1, PLPP3, PTH, COX4I2, PLXNB2, TTYH1, MCTP1, VRK3, EIF5AL1, DACT1, TYROBP, PRKAR1B, GGPS1, SEMG1, HSPB1, GFRAL, SLC15A2, PICK1, PSMF1, MTM1, GCNT2, NAXD, GSC, COX17, PNPLA2, SEMA4D, KRT222, STAG3, TAB1, SVEP1, FOS, PSRC1, KRT7, FERMT2, DYRK1B, MSC, NOP58, PHACTR4, KLF16, ENDOG, H2BC12L, TENT4A, LATS1, FGF6, KLK5, GTF2H2, RXRA, WNK2, PDGFB, WDTC1, FLII, GNS, OR10G3, PFN2, MBD3, HADH, DUX4, SOX10, TERF1, EPHA4, SND1, OR56A5, CRTAM, TDRD12, CYTH1, PLEKHG2, IL1RAPL1, LMO4, FUT7, NLRP3, PPFIA2, USP44, PLA2G2A, JAG1, HSPA1A, IL36R, CXCL12, IFNA1, FXN, PPARG, HPN, PTPRQ, DBN1, PNKP, SORL1, PLEKHM1, FOXO1, SMAD4, GLI1, KDM2B, IL17F, CKMT1B, MAP3K12, NPR1, GSK3A, OR5D14, RABGEF1, RPP38, CFAP97D1, NT5E, UBE3C, EIF5, HEXB, VPS18, LRRC3C, KLHL12, CYBA, CRBN, PTDSS2, DAPK1, CRPPA, SCN8A, KIF1B, ITGAM, FNTA, ITGB3, MTOR, CRLS1, SAP30L, HTR7, LTBP2, USP15, P2RX7, NLK, USP50, IDH3G, PTGER4, TGFBR1, YWHAH, VPS35, RPL9, KRT16, DVL3, LRRC4B, RABEPK, MEF2C, TPM1, GRIA1, CYP4A11, FZD2, MYL12A, IFNL1, RAMP1, PLIN2, NUDT12, DAZ2, NHERF4, ESD, SLC12A5, PIN4, DEFB124, EMP2, FATE1, KCNQ5, MEIOC, IRX5, OR5M10, TSC1, RAB1B, VEGFA, SGPP2, POLD1, RUNX2, TRPV2, RB1, GPR157, DLG4, DROSHA, IL2RG, FOXJ1, DGKQ, MMS19, SLC20A2, HCFC2, PSAP, SPTBN4, STYXL1, TP53RK, TXK, ODAD3, NR3C2, NDUFB5, WNT9B, FZD5, TRIM71, EHD1, TRIM11, SNX16, NFIB, DNAJB2, FOXN1, SNX27, CPNE1, KIF18B, LILRB4, IAPP, CPEB3, SRC, OR52N2, UACA, MAP4, NUDT10, CSF1, SREBF1, THBS1, ERVW-1, XBP1, VHL, FGF13, ROR2, PELI1, CLIP3, HEG1, JADE2, PAPPA2, CA11, MECP2, CEP44, RASA4B, PMS1, DMRTB1, SLC44A1, KCNAB1, FCN3, RPL24, REG3A, SYTL4, KCNA5, SLC12A2, SLC23A2, NDUFC2, VPS13B, GBP2, SLC4A2, SESN2, TESK1, SAC3D1, CXCL2, GCSAM, HSD3B1, TNN, SEPTIN2, GSTM1, USP36, SCARB2, LRRC8A, IL27RA, TAF1, DIAPH1, KAT7, TTBK2, SPRY1, SEMA3C

Column: peerj-13-20467-s006.xlsx-c5_go_v2023_2_Hs_symbols-Unnamed_340
Genes (517): SLC8B1, CSN2, GATA2, SWAP70, SLC8A1, NLRP2B, HUS1, RND2, HUWE1, MARCHF3, UBE3D, OR52N4, TRDN, LIPA, RPP40, GHRHR, ODF1, CGA, SYK, TRIO, RXRB, TENT4B, SLC1A1, GUCA1B, RASSF1, SLC38A2, PKD1L2, S100A10, KCNRG, PYHIN1, TYRO3, PPP3CC, SLC44A2, SFTPD, IL12B, CPLANE1, MTHFS, HADHA, FOXC1, ZNF622, SPAG16, TCF7L2, CTSK, COL26A1, ENO4, ELAPOR1, MT3, KLF2, WAC, CHMP4B, FBXO5, GCM1, IFNA13, ITGB1, RPS14, IL17RA, MSTN, MAP3K4, SV2A, ST14, HRH1, SPRTN, SLC10A1, OMA1, MUL1, CNIH3, HTR2A, FLOT1, SFPQ, SEPTIN6, DNAJB6, SHH, PSMB4, MORF4L1, KCNAB2, CYBB, HSPA1B, TTK, ZBTB7A, STAU2, GATA1, DDAH2, LMOD1, GPLD1, LRRFIP1, VEGFA, PLA2G3, KDM1A, CLRN1, LRRN1, MYO16, PACSIN2, DAPK2, CUL4B, GTF2H2C_2, NACAD, CYP4A22, KCNT2, IFT74, FERMT3, MT2A, GSC2, HSD3B2, GPR161, SSH2, PLXNC1, RAB35, SERPINA10, NNT, COX5A, H2BC21, OR56B1, WNK4, IFT172, TRPC5, PHOX2B, HGS, FMNL3, EHD3, SCRIB, GSK3B, TIGIT, IL1A, IER5, CRTC3, KIF19, FGFR2, RAMP2, YWHAE, GRM2, KRT23, NDUFB6, CEP55, PNPLA8, IRAK1, CSPP1, ERP44, VAV1, VAV3, COX15, ELMOD2, FZD8, RAPGEF4, GJB6, LAPTM4B, DARS1, DHRS3, TOPORS, GLDN, NFATC4, SOST, TACR1, ITM2B, DAZ3, SEC13, JADE3, ITPKA, HDAC7, GH1, PTPN23, DYNC1LI1, DDI2, NEU4, PID1, OR5M11, UBQLN1, CXCL12, DAB2IP, ILF3, GPR37, IFNLR1, NOD1, RPS3, PEX12, SLC38A1, PCSK5, GABRE, MEGF8, RPS6KA6, PLIN3, E2F1, NUCKS1, SLC4A8, GIPC1, RAMP1, PTGS2, FER1L5, TLR1, MVB12B, SNX3, IL2, IL33, JAG2, NAA25, TSPAN12, SDSL, ENO1, TACR2, PLAUR, TAF9, SEMG2, PARVB, NLGN1, LILRB1, LRP2, USP17L2, CREBBP, VEGFC, TIGAR, FANCG, RTN4, WNT3, PPM1F, CDK6, ESR1, HCLS1, SMOC2, WRN, NPSR1, GLIPR1L1, SCAI, ENAM, GNA14, PFN3, NUDT15, G6PD, PYDC1, FYB1, GULP1, FKBP10, MYD88, PCSK1, ELAC2, NUDT11, GREM1, CXCL3, IL36R, CNR1, HELT, HYAL3, DLC1, FOXI3, STK33, STN1, ZRANB1, PAX8, VPS33B, IFNA1, PTPRZ1, COMP, SLC25A14, NUDT16, TFRC, PTEN, MAP4K4, NAXE, PPP1R9B, GCGR, CREB3, HACD2, RANGRF, NEURL4, SFRP2, TDRD5, HLA-DRA, IL36A, GALNT1, TRAF3IP2, CPEB2, TRPV3, SRD5A1, RASGRP2, DKK1, EIF5A, NDUFA9, USP47, SLAMF1, ECI2, SAP30, DOCK7, LRRC7, CXCL8, IFT140, PIWIL1, TJP1, H2BC11, SPRY2, PIK3R1, DPEP2, NKAP, CIDEA, OR5D16, STK4, FCRL1, RAC3, KRT71, CYTH2, TGFB3, SLC39A4, P2RY1, HTD2, KCNS2, IRX6, GSTM2, WNT4, PLEKHH2, SQSTM1, FXN, FOXN3, PUM2, MMD, HYAL1, DMD, SDC1, FOXA3, RACK1, PLXNA3, USP14, EIF2A, GDF10, TAS2R16, IRS1, LIMK1, KIT, PLK4, DYNAP, DNAJC10, PLK3, PTF1A, RUNX3, ITGB1BP1, PARP14, SSH1, RPL38, NOP53, EPHA7, KDM5A, CTSC, RABGEF1, IFNA10, PPFIA3, CHRNA3, RHOJ, TRPM6, CSF1, RYR2, TASP1, ZC3H12A, SYN3, KIF13A, POLE3, RELA, PNP, PLA2G2D, OGT, GABRA2, FGF7, COX8A, GBP5, P2RY6, MYL9, UPF2, RPL23, FSHB, IGSF11, KCNQ1, OR10G8, EMC9, IGBP1, NR4A1, PDPK1, MFGE8, GNG4, KCNK9, SOX2, NOTCH2, ESM1, LATS2, PPARG, MAP3K13, DSCAM, NUDT12, DDX19A, MAPK12, DYNC1H1, MOAP1, FGF10, SAXO6, MTMR1, SLC22A1, DCDC1, PYGL, SNRNP200, FZD1, EML3, MDFIC, SLC9B2, RLIM, HIPK1, CKMT2, CLN3, CA12, GRIPAP1, RAC2, PAPSS1, TXN, MRE11, MLLT6, MAP3K5, EIF4G2, GNRHR, MKNK2, LRRK1, IFNG, RCVRN, UVRAG, ST8SIA2, IGSF21, TAF10, NME2, SPCS3, DMPK, HPX, SELENOK, VPS4A, KLK7, TNFSF11, HPN, KEAP1, SLAMF7, FBXL5, FZR1, PTCH2, TSC2, KIF1C, MBD3L1, IQGAP1, TTC5, IL18, CX3CR1, DEFB130A, RP1, SREBF2, OR10G4, SOX11, SASS6, HOXC9, PRKCZ, SPR, ELAVL4, WASHC5, NTNG1, MIS12, EMILIN1, ROS1, LHX8, GOLGA1, DBNL, CNTNAP2, PTPN6, PMS2, RASAL1, SORL1, MED1, NTRK1, FGF3, FZD4, WDR83, PRDM1, FOXN1, USP8, RPLP0, TRIM15, ISG15, PDX1, MYH7, WNT10B, PHB1, MYRF, LAMP5, SESN3, FOSL1, LCMT2, NR1D1, LRRC8B, RRAS2, LTBP3, MSX1, JAK1, TIAM1, FGF8, SLC15A3, PRKCA, JPT2, SHCBP1L, NDUFS1, PPP1CA, RBBP8, NHERF1, LARS1, KHDC1L, CSF1R, DGCR8, MYBPC3, DMRTC1, FOXO4, KRT17, HIF1A, PDE4B, POLD2, CRY1, PEX5, SHROOM3, PTPA, LIN28B, DUSP3, FOXJ1

Column: peerj-13-20467-s006.xlsx-c5_go_v2023_2_Hs_symbols-Unnamed_341
Genes (500): NPM2, POLD3, GLI2, HSPA8, KCNS1, LAX1, GBA1, PPM1B, KLF3, FGFR2, MORF4L2, SLC1A2, KHDRBS1, SLC22A11, HIPK2, SEPTIN4, PPP2R1A, CA13, SRF, SLC11A1, GDF11, GFER, NAGK, DNAL1, HADH, CYBRD1, TGM2, RAMP3, NPM1, HADHB, HLA-DRB1, EIF2S1, WASHC1, FOXO3, MPC1, PLCG2, MAPK15, TMEFF2, KIF14, HIGD1A, TRAF2, NR1H4, COLEC10, HESX1, ENPP1, VIL1, HRH2, SLC44A3, PTPN22, QARS1, TAP2, TOGARAM1, TGFB1, UBQLN2, LDHC, SNAI1, FNIP2, MSX2, COX5B, SGCB, PFN1, HDAC1, FGF8, RTKN, ELANE, PARP3, NUDT13, FYB2, JARID2, EXT1, HRC, NAA30, OR5M3, RASGRP3, PPP1R9A, CRYL1, DLC1, NHS, NR4A2, FOXB1, NDUFB7, SMAD7, IFNA14, KDM2A, CHP1, TERF2IP, FBXW7, TFEB, USP26, DUSP6, DGKB, IFNA10, TDRD6, DLG1, JHY, RAB11A, KDELR1, SPRY4, NUDT16L1, NTNG2, IER3IP1, TRPV4, SPTLC1, CREB3L1, KLC3, RHOQ, NUDT12, GABRG1, SLC15A4, TRPM6, CSTPP1, PLOD3, GABRA3, XCL1, PRKN, SREBF1, UNC13D, TSPAN18, GNG5, MBD3L2, GFRA1, CYP4B1, IGSF9, NFX1, ENG, RAMP2, CSF1R, IL34, RPS2, SEMA3A, PTPRC, MIS12, DDX19B, PLPPR5, SLC10A2, IMMP1L, FCRL2, NUDT1, VEPH1, CLN8, MTMR14, PPP3R1, FBXL3, MIS18A, SAA1, TAF8, TRPV1, RPS11, OR4F5, PHB2, WNT2, CNIH4, MMD2, ITGB3, NPVF, SUPV3L1, PCSK2, SLC38A3, SLC39A5, YWHAH, KRT72, ISL1, SENP7, SFSWAP, ITGB1BP1, NOCT, INA, ENOPH1, IGF1, SYNDIG1, PCSK6, FN1, GSTM3, TMEM131L, NDUFS2, PLXND1, CSF2, LTBP4, IL2, NUPR1, MTM1, RUFY3, RPLP1, MYH6, ETS1, LILRB2, SLAMF9, XBP1, EPHA8, VPS4B, DNAJC24, SOSTDC1, USP19, ODF2, SHB, SEH1L, CNTNAP3, FBXO7, CR1, ITCH, DYRK1A, TLR10, PAK1, NAXE, MAP3K14, EMILIN1, S1PR2, LRRC8C, GPR19, HYDIN, DAPK3, JAK2, WTIP, SLC38A10, H2BC4, PXDN, ST8SIA3, IL36B, OPN3, CDK7, ESR2, TRH, IL13, RPS6KB1, PARVG, LBP, CXCL12, FZD1, TAFA3, SREK1, SSH2, MYLIP, IFI16, RBFOX2, NOXA1, NGFR, ELK1, HGSNAT, SOX3, FZD9, MDM2, H1-1, DMWD, TUBB4A, TRIM63, SIRT2, QRICH2, TRPV2, IRAK2, KCNMA1, GPX1, CLTC, FOXL2, OPA1, PEX13, LGI1, FOXC2, VTI1B, RASSF3, RASL10B, WAS, VCAM1, PLK5, PKD1L3, PPARGC1A, RPL5, LGALS13, PDE4D, COX8C, RPE65, IQGAP2, OR56B2, FGF4, UBASH3B, SGK1, CXCL5, SLC8B1, SPAG17, CHRNA4, DOK5, NLGN2, DHX58, DSPP, GLRX3, PPFIA4, KHDC3L, DPP3, HOXD1, SOX12, ELAVL4, PCK2, DAW1, POLG2, DDB1, LMOD2, CH25H, HUS1B, TGFBR1, NPR1, DAPK2, PRDX2, CEP63, EIF5A2, NDUFAB1, GMCL1, VDAC1, RTN4IP1, MLH1, LMO4, MTPAP, SALL1, PTPMT1, CTSL, RYR1, EDN1, MR1, LRRN2, USP50, NFKB1, E2F2, EMD, MESP1, IFT20, SHROOM4, PTOV1, GIT1, LAPTM5, SORT1, SELENON, RPS19, WNT3A, RNF14, EMILIN2, SESN2, COPA, IL18R1, CYTH3, IFNA13, WDR77, P2RY6, VPS36, THOP1, PIK3R2, RNF10, RACGAP1, PODXL, DAZ4, GCM2, DMTN, CPLANE2, DYNLL1, LRP6, STRADB, MARCHF4, FOXP3, PMAIP1, NKD2, HADHA, VPS4A, GOLGA7, ZBTB8A, ITPR1, TAF7, RAC1, LTBR, DYNC1LI1, NLRP3, STK4, KRT18, IL1B, GAL, SYK, OR10G9, CPEB1, SLIT2, FERMT3, PACS2, PDX1, PLA2G2E, PLCB1, MT3, FGF12, DBX1, OR10G6, SEPTIN7, SRPK1, LRRK2, IHH, SLC25A24, MX1, GALNT2, SNX30, PREX1, MFSD12, RTCB, PLXNA4, CRIPT, SSH3, HSD3B7, UPF3A, EML4, IL17RC, SAV1, SUGT1, HYI, UBE4A, PFN4, TBC1D23, KCNS3, PAPSS2, NDUFA1, SRRT, METRN, SSPN, KLKB1, HRG, PTEN, MAP6, GSX1, MIA3, TANGO2, SLC5A7, GHR, KCNAB3, FZD5, KCNU1, FANCL, TRIM25, FSHR, GABARAP, MYLK, KIT, MRTFB, PIWIL2, GATA3, GSK3A, POMC, CYBB, PCSK9, KIF20A, KITLG, IFNK, MYSM1, FOXN4, SFRP4, RAP1GDS1, GNA15, LIPC, HDAC9, RAB11FIP2, FOXJ1, PPP1R9B, MYL2, DMRTC1B, CNR2, RAB23, TLR9, VAV2, OR52N5, PTK2B, MT1A, STK11, CUL5, PPP2R3C, ZC3H12D, CLCN3, KRT24, MYO9A, EHMT2, TUT4, DEFB130B, MAPK14, HYAL2, RASGRP1, OR5D18, REM1, CXCL13, FES, P2RY11, GTF2H3, PRKCH, SERPINB5, ZBTB20, RHBDD3, CRY2, CTSH, IL20RB, CIDEB, NUDT21, CSNK1A1, RAD23A, SIRT1, SUSD2, TRAF6, GHRL, GSTP1, GRHL3, DCTN1, FKBP8, PIK3C2A

Column: peerj-13-20467-s006.xlsx-c5_go_v2023_2_Hs_symbols-Unnamed_342
Genes (509): GPR37L1, SSH3, PPP3CA, SEMA3F, TREM2, UPF3B, KCNV1, SGF29, EDN2, TFDP1, IL36B, MINAR1, CXCL14, ENPP1, PPP2R2D, HOXD10, ELAVL4, GNG5B, HYAL1, CXCL13, HLA-DMA, HECTD1, ENO1, TRPM7, NDUFAF1, RAD1, TARBP1, TEPSIN, RAMP3, MEFV, GHRL, S100A11, NLRP1, UBE4B, COMMD9, NPR2, SOX17, EZH2, UMOD, LRRTM1, IKZF1, LIPG, SRC, EPHB2, JAK3, WNT3A, HAVCR1, RAB29, LRRC8D, HYAL3, NOD1, MBNL1, KIF11, CLCN4, TRPV4, ITGB3, IQGAP3, KIF20B, PRICKLE1, PIM3, ST8SIA4, E2F3, CIDEC, SPAG6, STX4, SMPD3, RPLP2, SLC2A10, VTN, TWIST1, VAV3, NUDT13, NCF1, PTPRJ, SYNGAP1, GP2, FGF9, MAP3K15, GATA5, H2AZ1, NUDT3, SART1, KLHL22, CPLX1, RPS6KB2, GOLGA2, HTD2, FGF5, DDIAS, PIK3CA, POMC, XCL2, KCNMB1, TDRD7, DAPL1, FIG4, PRELID1, NPY5R, FYN, KDM4D, RNF112, PHETA1, CYP4F11, UVRAG, MTR, DLG2, SLC46A2, SRP54, MRGBP, FSIP2, LARGE1, SENP6, ENKD1, SPTLC2, DNAJA1, FOXB2, DLL1, HLA-B, SLC44A4, PRKCD, TRPV5, GALR2, TRAF3, PDE4D, NTRK1, SLC4A11, HDHD5, GGA1, CDK8, STAT1, FECH, FOXD1, CRYAB, MYL3, NIPBL, FOXO6, RANBP2, GABARAPL2, FOSL2, RTN4R, MT-ND3, HSP90B1, ECSCR, OR4F6, PHLDB1, RPL26, SLC6A1, HIGD2A, IFNA16, TRPM4, MLLT11, XRCC1, EMD, ITPKB, G3BP1, PYGO2, GBA2, LTF, DCC, SHH, PLRG1, PAK2, CNTNAP3B, CPNE1, SOX11, IGF2, CTSS, CSF2, IARS1, MYOF, SGK2, MTOR, RAN, RPS3, RPL6, PZP, PAX1, PDE1A, KDELR2, OR56B4, KRT19, LYRM4, DPYSL3, GRIN2A, GMCL2, FRMD8, MYD88, LRRN3, MARCHF5, IGF2BP1, NOXO1, DCTN2, IFNA14, OPTN, FZD2, IL21, NDUFB8, GLI3, CSNK1G2, POLDIP2, MED1, SIX5, RHBDF2, PPP2CA, LUZP1, GABRG2, PAK1, IL15, OGG1, PON1, OXA1L, CSF3, OR52P1, PGR, MACF1, EMILIN2, IGF1R, RBPJ, SCARB1, USP25, LDLR, SLC1A3, POLH, IL18RAP, PGAP1, IL20, PSEN1, USP50, MYO9B, PTGER4, N4BP1, RAD23B, SMAP1, VPS4B, KRT25, DAXX, IL1RAP, NUP62, EID3, MISP, XPR1, VSIG4, S1PR1, KLF4, SNX31, GIP, FGF16, RBM4, CXCL6, GSTM4, DNAJC9, COX6A1, HAO1, CYTH4, GRIP1, MIS18A, SRPK2, FEZF2, LSM1, USP8, WDR19, SUV39H1, RAF1, MINPP1, THBS1, TNFRSF11B, TRIM3, HDAC10, IFNA13, FGA, IFT80, SERINC3, DGKE, PDE4B, PLA2G2F, RASGRP4, FBXW11, GJA1, KCNS2, PIWIL4, HLA-DRB3, GP1BA, NHLRC1, CEP68, PELI1, GFI1, RASSF5, KCNB1, CRP, ENOSF1, EMILIN1, FOXJ2, ISL2, IL6, SYT4, SEMA4C, TMIGD2, ZFP69, PLD6, IDH1, PEX2, RPS12, MPC1L, SUMO3, CYC1, EXT2, RAP1A, CSNK1D, GSX2, SATB2, EIF5AL1, SEMA3B, KCNU1, GABRA4, USP13, STAT3, IL18, HRH3, PTEN, ZFPM1, KANSL1, FOXE3, SERPINE2, CHRNA1, POLD4, GATA4, OGT, RGS4, UTRN, IRAK3, MYH7, PPFIBP1, NAGLU, VHL, RTKN, TOGARAM2, SH2B2, MT1B, INF2, FANCM, MTREX, RNF20, KAT2A, NHERF1, ENPP2, TINAG, CPEB2, H2BC6, CA14, SCN5A, MTMR2, KRT73, MNAT1, P2RY12, DDX25, SLC22A14, NUAK1, VSNL1, PEX14, PCLO, IFI35, STEAP2, DUSP7, KLF10, WNT4, TBL1XR1, NLRP6, SNAI2, CTAG2, FOXRED2, ENDOD1, DNAAF4, IMMP2L, TLR2, TARBP2, NAALAD2, DNAL4, TWF1, KIF20A, ELAVL1, TANGO6, KLHL10, IFNL1, TICAM1, GALNT3, DTX1, CTTN, WDR6, LRP5, FOXP1, PLXNB1, CRK, THOC1, DKK1, IVNS1ABP, RHOT1, GSK3B, PLS1, CIMAP1A, FRAS1, SESN2, SLC10A3, DYNLT3, JAK2, OR5F1, IFNG, CHRNA6, PKD2, EIF4ENIF1, VPS37A, SHMT1, HEY2, OR10G7, NR4A3, LIPA, FCRL3, HTR1B, MESP2, MKKS, GDF2, PAWR, FKBPL, RPS6, CUL7, FBXO4, IL36G, NSMCE2, PRKAA1, PYCARD, GDF15, TMOD1, ENTREP1, SHTN1, IKBKB, MTERF4, CHGA, TUT7, STMN1, MAPT, ZBTB1, CNTF, ST13, GABBR1, SFRP5, SLC39A6, DPP7, DMRTC2, PTPRS, KL, QSOX2, SAG, SLC22A12, LMOD3, OR10H1, LILRB4, PHPT1, IFT38, OR5M8, POTEE, SLC38A11, GNAI1, MSN, HSPA9, SPCS1, CRADD, NR0B1, WASF1, GTF2H4, LHFPL4, LHPP, SLC38A4, SLC9A1, LEF1, NLRP5, CNN2, KIAA0586, PTPN11, HAP1, TBX21, SIRT6, WEE2, ETS2, RAB24, NDUFS3, SLC22A11, NDUFA10, RCSD1, KLRB1, PPP3R2, MAP7, ITGA5, DAZAP1, LMX1A, MBD3L2B, PLEKHM2, COPB1, FSHR, CLTCL1, NAA35, DYSF, VLDLR, CYLD, NUDT15, STK25, MAPRE1, KIF23, MFSD2A, ZFP36, TJP1

Column: peerj-13-20467-s006.xlsx-c5_go_v2023_2_Hs_symbols-Unnamed_343
Genes (513): OR52R1, LEMD2, LRRTM1, PPP3CB, SLC22A13, IL6R, VPS13C, TSPEAR, NLRX1, ECE1, FZD5, KNG1, KLRC1, DBNL, SOX18, KLRC4-KLRK1, SMPDL3B, NCLN, PPARA, PCSK1, EIF5B, COX6A2, FOXJ3, COPA, STRC, TARDBP, CHRNA7, CYP27B1, DNA2, RTN4RL1, LMTK3, TMEFF2, OXA1L, CTDP1, HAO2, DVL1, SPTLC3, GPBAR1, ODF4, CRYGD, HLA-DMB, SCX, GJB6, RBCK1, FOXF1, DUOXA1, TWF2, KCNV1, IFNA14, RCC2, VTCN1, CUL7, ITGB5, GSN, VASH1, NUDT4, CTSV, RBP4, MUS81, DAB2IP, DPYD, TREX1, NMD3, WNK1, MTPN, KMT2D, SYNGAP1, NDUFB9, SRD5A1, GNG7, DLG3, E2F4, RHOT2, PRKCB, RARRES2, PLXNB2, SMAD7, GORASP2, EPHB4, CLXN, GAS6, FREM1, RPS13, LRRC8E, KIAA0753, FIP1L1, PDCD10, SLC22A16, RLBP1, YWHAG, DCTN3, MYL2, WNT5A, DNAJC10, SSU72, KIF24, IL36RN, GTF2A1, NDUFAF7, HEG1, SGK3, HEXB, CUL9, PIK3R1, DCAF15, ENC1, MARK4, FST, STAU2, ZMPSTE24, IFNLR1, ENY2, RPS10, HIF1A, CIT, MAVS, IRAK4, SATB2, TSC1, DLL4, PDE4D, KIF20B, GBX1, IGF1, GAPDH, GIP, RAP2A, LAMTOR1, CRKL, LY6D, CRB2, PKD2L1, GLMN, TBX3, TGFBI, MINAR2, RICTOR, MAP3K19, H2BC7, MLH1, MYCBP2, GPI, RCBTB2, SLC38A5, KDELR3, NUF2, PREX1, MFF, ITGA6, ST8SIA5, DGKI, WAC, RASGRP1, FGF1, SPART, SCRIB, LSM10, RASA4, SLC44A5, ZFP36L1, USP5, P2RY13, JADE2, NLRP3, INPP5K, OR10H2, VTI1B, GABBR2, KRT2, HRH4, CTDNEP1, FFAR1, ZEB2, TFDP3, GDF2, DOCK10, IKZF1, CSF2RB, SHH, FLG, ELL3, NUDT16, RAD17, MAN1A1, RANBP6, SLC6A2, FECH, NAA50, CNTNAP4, PIGR, NUAK2, EPHA1, SEPTIN1, EIF5, SOS1, KCNMB2, MFAP2, NAIP, FCRL4, NDUFS4, CEP72, MRNIP, MMP13, IL18R1, TSSK1B, FBXW5, PPP2R3C, SMARCA2, LSM1, TRAF3IP2, CSNK1E, OPHN1, MYL4, RRH, IGFBP2, HADHB, KCNV2, MYOZ1, DCDC2, CYP4F12, KIF21A, STYX, KANSL1L, STMN2, RYR1, FGB, OR10G8, NUDT15, PML, WASF2, NUP98, DKK2, SLC2A4, REM1, DAZ1, PTK2, PTX3, CLTRN, PHETA2, GABRG3, GSTZ1, GTF2H5, GABRA5, ENKUR, SCG5, LMO1, IARS2, NHLRC3, ELAPOR1, POLDIP2, GRN, IFNA16, THBS1, VIM, PTGIS, PMS2, RAB40B, SEMA4B, POLQ, NDUFA11, FGF18, CHL1, WNT4, IDO1, KRT26, SERINC5, MIS18BP1, IL10, PRKCQ, IL4, KHDC3L, HDAC2, GSTM2, SSB, ELAVL4, NRBP1, PTPRS, SLC6A11, HTR1B, TPGS1, SGO1, STAP1, FOXP3, VWC2, CXCL8, EP300, LGALS3, MTDH, SHMT2, PINK1, ENO1, IK, LDLRAD3, PF4, OR5A1, KCNB2, ZFPM2, GDNF, PLD6, STAT3, SLMAP, TMOD2, HCK, CPNE5, SETD3, JDP2, PDCD6IP, FGFR4, FZD3, VDR, ZHX1, ENDOG, TDRD9, NR5A1, GIPR, OSER1, PDPK1, CSH1, MYOT, LMX1A, KCNS3, RNF6, TIAM1, TNNC1, PHLDB2, GGT1, SYNPO, VPS13A, S100A6, COLEC10, GAB1, GATA6, GRIN2C, HCAR2, DNAJB1, MET, KRT74, EZR, NTRK2, ETV2, SPCS2, NLN, U2AF2, RPS7, MAGT1, NAE1, NPRL2, HOXD11, FOXC1, LPAR5, MTMR3, KCNA1, SIRPA, IDE, MTHFD1, LRP6, RPLP0, HIP1R, STON1, KALRN, RNF4, UBOX5, OR5M9, RALA, RET, PPFIBP2, ENPP1, CNST, NOD2, PLEK, VSIR, NKX3-1, DPYSL5, STYXL1, PHACTR4, IL18, PDE1B, PAK4, UMPS, PIERCE1, TRIM31, PLA2G5, RAB33B, IL1B, PKD1, IKBKB, TIPE2, CYP1B1, IL21R, HTR2A, TFRC, MARCHF6, IGF2BP2, ID2, RARA, TESPA1, VPS37B, MAFF, TARS1, MPC2, IL23A, JAK2, NR0B2, PRKAA1, IQSEC1, PRKAA2, FKBP1B, MIOX, PAX5, EXTL1, PLXNA3, RPS6KC1, DEFB4A, PIK3CB, OXCT1, PTEN, CDK9, CXCL5, SIX1, EFR3A, RAB11FIP2, KLF11, KIF13B, SLC22A1, FPR2, SUN1, PCBP2, PPM1F, CRTAP, ECT2, DDIT3, PRAP1, SNX4, VHL, SEMA3C, SLC38A2, PGF, PUM1, MYH9, TLL1, SHC1, NAALADL1, RFK, LIMK1, NKD1, FOXS1, FOXB1, OR4K1, VAMP3, SLC10A4, TLR4, LPCAT3, HSPG2, SERPINF1, GNAI2, YWHAZ, MBNL3, IL10RA, RBX1, SLC7A11, CPLX2, DYRK3, RPTOR, GGA2, CPEB3, SAMHD1, PRDM1, FGF6, GPER1, MAD2L1, ENTPD2, IL1RAPL1, FRY, SPATA6, MRE11, FTMT, SLC39A7, SYF2, IKBIP, SLC22A14, HLA-DOA, COPB2, HLA-DRB4, GALNT4, MBD3L3, USP26, G3BP2, RAB38, SH3GLB1, TLR9, SRPK1, MAPK8IP1, TRPV6, MTOR, IFNA17, CLCN5, SASH3, MGARP, GPR83, DAZL, FOXD3, DNM1, DDX39A, TRPV1, MMP9, CA2, IDH2, WDR72, POSTN, IMPACT, PPHLN1, FLNA, POTEF

Column: peerj-13-20467-s006.xlsx-c5_go_v2023_2_Hs_symbols-Unnamed_344
Genes (506): CEP76, FOXE1, DCTN1, COPB1, GGA3, FFAR2, GIPR, WEE1, FSD1, EIF5B, GAP43, IFNA16, GRAMD2B, MAPK8IP3, SLC39A5, PHB2, PIK3AP1, KIF22, CYREN, SLN, RPS6KL1, FOXD1, LRRC66, MDM2, MAP3K2, CSH2, RYR2, GCG, YWHAZ, NDUFA12, SOX9, EXOC4, HLA-DRB5, TLR8, GABRP, SPEF1, RARG, HSP90AA1, PRKCZ, HBA1, PLXNB3, RAP2B, MAG, TERF2IP, EDN1, FOXK1, TFRC, OR5H1, PHB1, RAB3GAP1, KLRK1, SEMA3D, SMG1, MIEN1, CRHR1, CITED1, CPNE6, EXTL2, PI4K2A, PKDCC, DNMT1, GSK3A, KCNA2, RAD21, TNFRSF13C, MSTN, TARS2, JAK2, GBA1, SIX4, RTN4RL2, KARS1, CHRD, IER3, USP50, WDFY1, KIAA1217, WASHC1, MFN2, MYO1B, DCST1, GPR84, PKD1L1, GALT, RRM1, NPRL3, SMARCA4, PYCARD, GCM1, FXN, UPF1, PPP1CA, FUNDC2, FGF19, CNTNAP5, CYSLTR1, LY9, KRT75, HAND2, PIK3CD, PLK4, GPR149, OR5A2, VPS13D, KLF12, SLC22A12, ST8SIA6, VASH2, NUDT5, GPR88, DNER, PIK3R2, CSF2, NDUFC1, CLCN6, CHRNB2, SLC16A1, KIF23, USP10, GFI1B, CHST3, SIDT2, SYT1, SHISA2, OXCT2, NKX2-6, SETDB2, WT1, MBD3L4, SPI1, HIPK2, PDE1C, ECE2, NAPSA, ZFP36L1, SLC38A3, TAF6, STRA6, P2RY2, FABP1, GTF2A1, WNT1, HLA-DRA, MT1E, DLG4, CXCL9, CRNN, PIERCE2, E2F5, PTPN2, VWC2L, RASIP1, STS, DPYS, KCNA1, MTMR4, MGARP, LRRTM3, DNM1L, PDE6G, ZHX2, MISP, TRIM41, SETD2, LMNA, IL11, FLNA, IFNA2, FGG, MSX1, ZNF366, WNK1, STMP1, SELENON, GABRA1, SCUBE1, FOXC2, GTF2B, SCT, MNT, COLEC11, LDLRAP1, EPHA2, RBX1, PPP6C, GSK3B, FEN1, IFRD2, PTK2B, INPPL1, EMC10, SH3BP4, SYT4, SLC25A31, USP38, PLAUR, MCL1, SLC6A2, NUDT16, GDF3, LMO4, GNAS, TRAF6, LETM1, GBX2, PDCD1, PRKCE, RUNX1, IRF1, PPARD, POT1, H2BC8, SPCS3, PUM2, MCIDAS, TMEM59, OR4K13, DOCK11, FKBP4, SSU72L1, DDR2, DNAJC3, ITGB1BP1, RHOU, SFRP1, FZD5, DCTN6, LPAR1, MTOR, PDZD8, CDKL1, HOXD12, IL23A, ZFP36L2, HTR2A, DBH, JCAD, RPS11, ID4, VIP, NRBP2, CSNK2A1, LPGAT1, SHCBP1, ENPP3, EPHX1, CYP4F2, VPS35, POTEI, SLC38A7, IL23R, CWC15, IL4I1, MAN1C1, PKD2L2, REN, RALB, RCC1, SLC6A4, PNLDC1, RPS14, FSCN2, SUN2, PRDX2, IL13, PDLIM1, MYD88, FUNDC1, SLC38A1, GAK, RHOQ, INPP5E, LILRB4, NMI, OR10H3, LRP8, CRYAB, TPPP, INA, ENDOG, GTF2A1L, TLR6, HDAC3, NUDT17, RBP3, IFRD1, NDUFB8, PPARA, PALS1, MYPN, KANSL2, CNN1, POFUT3, OR52W1, SMPD3, LPAR3, PRC1, FRS2, PCSK1N, PDPK1, KIF25, TMOD3, ILF2, TLL2, CPLX3, OR10G9, SOX2, DDX39B, FCRL5, MPV17, CTH, GJC2, NOP9, CA3, PICK1, ITGB6, SCGB1A1, PPM1E, EFR3B, RGS2, DCHS1, P2RX7, ROBO1, STON2, KIF21B, GZMB, FLT1, GNAI3, VPS11, OR5P2, KRT27, CUX1, IL1B, ST3GAL1, LSM11, DVL2, HES1, MYL3, S100B, DRAXIN, HINT1, IDNK, ENO1, HLA-DOA, GNG8, RRP1B, SEMA4D, ELOB, GABRA6, DGKQ, TGOLN2, NLRC4, IL1R1, PPP3CA, DAD1, IQSEC2, TDRKH, GPER1, VPS13C, SOCS5, STAP2, WNT5B, COPE, KIF14, TCF7L2, HCK, SAR1A, CNGA1, FLG2, CUL1, SNX5, DNAJA1, MAFG, TRPM4, SHOC2, CXCL6, TRPV4, GLI1, NUMB, RNF34, UPRT, SIRPB1, MFAP5, NR1D1, RAC2, SLC10A5, MACO1, STYXL1, SYVN1, NUP62, SLC67A1, NAA60, IGF2BP3, NUPR1, NFKBIA, EPO, PRKD1, TSSK2, IMMP2L, SPTSSA, IL10RA, TGFB1, RYK, KRT20, GAB2, CTNNB1, IHH, IL10RB, IFNA17, SGCB, UBR1, PPP3CB, REEP1, ENO4, SRD5A2, SRPK2, DKK3, ELN, RTRAF, E2F1, EPHA4, HDLBP, KCNMB3, POLE, HTR2B, RGN, DUSP10, KLRC2, GUCD1, TNNT2, SLC9B1, SBDS, PGR, RIPK1, OSBPL7, TMOD1, NLRP4, SLC39A8, DAZ2, RAB39A, COX6B1, MAN1A2, DLC1, KCNV2, RB1, TLR9, STAT5A, KCNU1, SEMA4F, NDC1, PLXNA4, ING2, KNL1, TTC8, MRNIP, IDH1, ZDHHC17, TSPAN13, NOP53, HUWE1, FGF7, NAGLU, GAPDHS, VCAM1, TCTN1, NR5A2, LAMTOR2, PBX1, HCN2, NNMT, IL1A, GTPBP4, MBD2, PRKAA2, OTC, IL37, KCNC1, FGF10, MYRIP, MYL5, CXCR4, CPEB4, TNF, MYB, EIF6, NAPEPLD, NDUFS5, VTCN1, PRKAB1, JUN, FOXJ1, PPP3R1, MLH3, NMT1, CNTN2, CSF3, TTL, RELA, LACRT, MUC12, VPS37C, OR7C1, HLX, EPG5, FGR, KIAA0319L
